Source: Rummagene, which extracts columns of genes from supplementary tables. Genes are given as human symbols even where the study used another organism, and not in the table's order.

Genes (2027): AARS1 ABCA1 ABCA3 ABCB1 ABCB10 ABCC1 ABCC10 ABCC2 ABCE1 ABCF2 ABCG2 ABHD2 ABHD3 ABI2 ABI3 ACAA1 ACAA2 ACAD10 ACAD11 ACAD9 ACBD3 ACBD5 ACCS ACE ACO1 ACOT11 ACOT13 ACOT7 ACOX1 ACOX2 ACOX3 ACP1 ACSL1 ACSL3 ACTB ACTL6A ACTN1 ACTR2 ACTR3B ACVR2A ADA ADA2 ADAM28 ADAM33 ADAM9 ADD3 ADH1B ADH5 ADHFE1 ADIPOR1 ADK ADPGK ADRB2 ADRM1 ADSS2 AFDN AFF4 AGO3 AGPS AGR2 AHCTF1 AHCY AHCYL1 AHSA1 AIF1L AIFM1 AIMP2 AK2 AKAP13 AKAP9 AKR1A1 AKR1B1 AKR7A2 ALAS1 ALDH2 ALDH3A2 ALDH6A1 ALDH7A1 ALDH9A1 ALDOB ALG13 ALG8 ALYREF AMBRA1 AMD1 AMOT AMY2A ANAPC16 ANGEL2 ANKH ANKRD28 ANKRD44 ANKS1A ANKS4B ANO9 ANP32E ANXA11 ANXA13 ANXA5 ANXA6 ANXA7 AOC3 AP1G1 AP2A2 AP2B1 AP2M1 AP3M1 APBB1IP APEH APOA1 APOA4 APOO AQP11 AQP5 AQP7 AQR ARCN1 ARFGAP2 ARFGAP3 ARHGAP10 ARHGAP12 ARHGAP15 ARHGAP17 ARHGAP18 ARHGAP19 ARHGAP22 ARHGAP24 ARHGAP5 ARHGDIA ARHGEF12 ARHGEF18 ARHGEF6 ARID1A ARL16 ARL4A ARL6IP1 ARMH3 ARPC1A ARPC1B ARPC3 ARPC5 ARRDC3 ASAH2 ASF1A ASPA ASS1 ATAD1 ATF1 ATF4 ATG2B ATG4B ATG9A ATIC ATN1 ATOSA ATP1B1 ATP23 ATP2A3 ATP2B1 ATP2C1 ATP5F1B ATP5MG ATP5PO ATP6AP2 ATP6V0A2 ATP6V0E2 ATP6V1B2 ATP6V1D AUTS2 AVL9 AZIN1 B2M B3GALNT1 B3GNT2 B3GNT5 B4GALT5 BACE2 BAG3 BAIAP2L1 BANP BAP1 BBOX1 BCAR1 BCAR3 BCAS1 BCL2A1 BCL2L15 BDH1 BDNF BET1L BHLHE40 BKGD BLMH BLOC1S5 BLTP1 BLVRA BNIP3 BNIP3L BPI BPNT1 BRD2 BRD7 BRIX1 BROX BRWD1 BSDC1 BST1 BTBD1 BTBD3 BTBD9 BTF3 BTG1 BTG2 BTK BUD31 C1GALT1 C1QA C1QB C1QBP C1QC C1R C1orf159 C3 C3AR1 C3orf38 C3orf52 C5orf24 C6orf62 CA6 CA7 CABIN1 CACHD1 CACUL1 CACYBP CADM1 CALB1 CAMK2G CANT1 CAPN1 CAPN10 CAPN9 CAPZA2 CARNMT1 CASK CASP1 CASP8 CBFA2T2 CBLL1 CBR1 CBX3 CBX4 CCAR1 CCDC134 CCDC186 CCDC28A CCDC47 CCDC69 CCDC80 CCDC88C CCL5 CCND1 CCR9 CCT2 CCT4 CCT5 CCT6A CD151 CD200R1 CD247 CD36 CD38 CD3D CD3E CD40LG CD44 CD47 CD5 CD69 CD74 CD81 CD82 CD83 CD8B CD99 CDC123 CDC25A CDC42 CDC42BPB CDC5L CDH1 CDH17 CDHR2 CDIN1 CDIP1 CDK19 CDK5RAP1 CDK5RAP2 CDKN1B CDKN2B CDO1 CDR2 CDV3 CDX1 CEBPA CEBPG CELSR3 CENPC CENPL CEP112 CEP170 CEP76 CEP85 CERS5 CERT1 CFAP20 CHAMP1 CHCHD2 CHCHD6 CHD7 CHDH CHERP CHKA CHMP1A CHMP7 CHST6 CIAO3 CIDEA CIRBP CITED4 CLCC1 CLCN3 CLDN1 CLDN10 CLDN2 CLIC5 CLK3 CLNS1A CLPX CLTB CLTC CMIP CMTM7 CNDP2 CNIH1 CNOT1 CNOT2 CNOT8 CNOT9 CNTRL COA8 COG2 COG4 COG7 COPA COPB1 COPB2 COPE COPG1 COPS4 COPS7A COPS8 COQ5 CORO1C COX11 COX4I1 COX7C CPA1 CPA2 CPEB3 CPM CPPED1 CPT2 CRACR2B CREB3 CREB3L2 CREB3L3 CRIPT CRLF3 CRTAM CRYL1 CSDE1 CSF2RA CSF3R CSNK1E CSNK1G1 CSNK2A2 CST3 CSTB CTBS CTCF CTNNA1 CTNNB1 CTNNBL1 CTNS CTSC CTSD CTSH CTSO CTSS CTSZ CUBN CXCL8 CXCR4 CYB5A CYB5D2 CYFIP2 CYP1A1 CYP2C9 CYP2J2 CYP39A1 CYP46A1 CYP51A1 CYTH1 CYTH4 CYTIP D2HGDH DAAM1 DAO DAP DAPK1 DBI DBR1 DBT DCAF12 DCAF13 DCAF4 DCAF7 DCTD DCTN1 DDC DDHD2 DDOST DDRGK1 DDX1 DDX17 DDX18 DDX27 DDX4 DDX47 DDX6 DECR1 DEF6 DENND6A DEPDC5 DEPTOR DESI2 DGAT2 DGKZ DGLUCY DHDDS DHRS3 DHRS7 DHRS7B DHX35 DHX36 DIAPH1 DIPK1B DIS3L2 DISP1 DKC1 DKK2 DLD DLG3 DLGAP4 DLST DMTF1 DMXL1 DNAH17 DNAJB4 DNAJB6 DNAJC14 DNAJC16 DNAJC18 DNAJC2 DNAJC3 DNAJC7 DNASE1L3 DNM1L DNMBP DNMT1 DOCK2 DOCK7 DOCK9 DOHH DOP1B DPAGT1 DPH5 DPP4 DPP8 DPYD DPYSL2 DRAM1 DROSHA DSG2 DSTN DTD1 DUS1L DUS2 DUS4L DUSP10 DYNC1LI1 DYRK1A DYRK2 E4F1 EAF2 EBNA1BP2 ECD ECI2 ECPAS EDF1 EDN2 EEA1 EEF1B2 EEF2 EFTUD2 EGR1 EHD3 EHHADH EHMT1 EI24 EIF1AY EIF2AK3 EIF2AK4 EIF2B4 EIF2S1 EIF2S3 EIF3G EIF3H EIF3I EIF3J EIF3L EIF3M EIF4E EIF4E3 EIF4ENIF1 EIF4G2 EIF4H EIF5 EIF5B EIF6 ELF1 ELK3 ELOA ELOVL1 ELOVL6 ELP1 ELP2 EMC1 EMP1 ENOPH1 ENPEP ENPP4 ENPP6 ENPP7 ENY2 EPB41L2 EPB41L3 EPCAM EPHX1 EPHX2 EPS15L1 EPS8L2 ERAL1 ERAP1 ERCC6 ERGIC2 ERGIC3 ERH ERI3 ERLIN1 ERLIN2 ERN1 ERRFI1 ETF1 ETFA ETFBKMT ETFRF1 EXOC7 EYA3 EZH2 FA2H FAAH FABP1 FABP2 FABP6 FADD FAM114A1 FAM114A2 FAM117B FAM133B FAM135A FAM162A FAM162B FAM222B FAM234A FAM3D FANCG FANCL FARS2 FAS FASN FASTKD2 FASTKD4 FAXDC2 FBH1 FBLIM1 FBP1 FBXL14 FBXL20 FBXL3 FBXL5 FBXO32 FBXO9 FBXW8 FCGBP FDFT1 FDXR FERRY3 FES FGD4 FGF19 FGFBP1 FGFR1OP2 FGFR2 FHL3 FHOD1 FIP1L1 FKBP4 FLCN FLOT2 FMR1 FNBP1 FNTA FOXM1 FOXO1 FOXP1 FOXP2 FRAS1 FRMD4B FTH1 FTSJ3 FUBP1 FUNDC2 FUT9 FYB2 FYTTD1 FZD4 G3BP2 GABPA GABPB1 GALE GALM GALNS GALNT1 GALNT12 GALNT6 GAPVD1 GATA5 GATB GBF1 GC GCC1 GCFC2 GCG GCNT4 GCOM1 GDF3 GDPD2 GDPD4 GET4 GFOD1 GFPT1 GFUS GGCT GGNBP2 GGT1 GH1 GHITM GID8 GIMAP5 GINM1 GINS3 GK GKAP1 GLB1 GLCCI1 GLG1 GLIPR1 GLO1 GLT1D1 GLUL GMIP GMPPB GNB1 GNB5 GNE GNG2 GNPNAT1 GNS GOLGB1 GOLIM4 GOLM1 GOLM2 GOLPH3L GON4L GORASP1 GOSR2 GOT2 GPAM GPATCH2 GPBP1L1 GPD1 GPD2 GPN3 GPR137B GPR171 GPR183 GPR34 GPR55 GPRC5A GPRC5C GPS1 GPX4 GRAMD2B GRK4 GRK6 GRPEL1 GSDME GSE1 GSN GSR GSS GSTA3 GSTO1 GSTT1 GTF2B GTF2H1 GTF2H3 GTF2H5 GUCY2C GZMA GZMK H1-4 H2BC15 H3-5 HABP4 HACD2 HACD3 HADHA HADHB HARS1 HBE1 HCLS1 HDAC11 HDLBP HEATR1 HEATR6 HEBP1 HECTD4 HELB HELLS HEPH HERC1 HERPUD2 HEXA HIBCH HINT1 HIPK2 HIPK3 HIRA HK1 HK2 HKDC1 HLA-DMA HLA-DMB HMGCS2 HMGN2 HMGXB3 HMOX1 HNF1A HNF4A HNRNPA2B1 HNRNPA3 HNRNPAB HNRNPH1 HNRNPM HPCAL1 HPGDS HPSE HS1BP3 HSBP1 HSD11B1 HSD17B10 HSD17B4 HSP90B1 HSPA2 HSPA4 HSPA5 HSPA8 HSPA9 HSPD1 HTATIP2 IARS2 IBA57 IBTK ICOSLG IDH3A IDH3B IDI1 IDNK IFI27L2 IFI30 IFI35 IFIH1 IFNAR1 IGF2R IK IKZF1 IKZF2 IL10RA IL12RB2 IL13RA1 IL16 IL1R1 IL21R IL22RA1 IL2RG IL6 ILK ILRUN IMPDH2 ING4 INIP INPP5B INSIG1 INTS6L IP6K2 IPMK IQGAP1 IQSEC1 IRAK2 IRF1 IRF2 IRF7 IRF8 ISOC1 ISX ITGA1 ITGB2 ITGB5 ITM2A ITPK1 ITPR2 ITPR3 IVNS1ABP IYD JAK3 JCHAIN JKAMP JMJD4 JMJD6 JUN KARS1 KAT7 KCNAB2 KCTD2 KDELR2 KDM1A KDM2B KDM3A KDM5B KIAA0586 KIAA1143 KIAA1191 KIF1B KIF21B KIF5B KIFAP3 KIFC1 KLF2 KLHDC2 KLHDC4 KLHL15 KLHL5 KLHL9 KMT2A KMT2C KMT5B KNTC1 KPNA4 KPNA5 KRR1 KRT20 KRT8 KRTCAP3 KXD1 KYAT1 LAD1 LAG3 LAMC2 LAMTOR3 LAP3 LAPTM5 LARP4B LCP1 LCP2 LDHA LDHB LDLRAD4 LDLRAP1 LETM1 LGALS3 LGALS8 LGALSL LIAS LIN54 LLGL2 LNPK LONP1 LPAR6 LPIN2 LRP3 LRPPRC LRRC40 LRRC47 LRRC59 LRRC8B LRRFIP2 LRWD1 LSG1 LSM14A LSP1 LTA4H LTV1 LUC7L3 LURAP1 LY75 LYG2 LYSMD2 LYSMD3 LYZ M6PR MAD2L1 MAD2L2 MAFB MAGI3 MAK16 MALL MAN1A2 MAP2K1 MAP3K1 MAP3K14 MAP3K20 MAP3K7 MAPK1 MAPK11 MAPK14 MAPK1IP1L MAPK8IP3 MAPKAPK3 MAPKAPK5 MAPRE1 MAPT MARCHF3 MARK1 MARVELD2 MAT2B MATR3 MAU2 MBD5 MBNL1 MBNL2 MCC MCL1 MCMBP MCRS1 MCU MDH1 MDH2 ME1 MEAK7 MED10 MED16 MED17 MED24 MEF2A MELTF MEP1B MFN1 MFN2 MGA MGAT3 MGST1 MGST3 MIA3 MICAL1 MICALL1 MICALL2 MIEF2 MIMS2 MIOS MKKS MKLN1 MKRN1 MLEC MLF2 MLLT6 MMD MMGT1 MMS19 MMS22L MMUT MOCOS MOCS2 MOGAT2 MON1A MOSPD1 MOSPD2 MOV10 MPP1 MPRIP MPST MR1 MRPL10 MRPL15 MRPL18 MRPL3 MRPL51 MRPL57 MRPS7 MRPS9 MSMB MSMO1 MSRB1 MTA1 MTDH MTERF2 MTF1 MTHFD1 MTHFD2 MTMR4 MTREX MTTP MVP MYBBP1A MYBL2 MYC MYD88 MYEF2 MYH10 MYH9 MYL12A MYO19 MYO1C MYO1D MYO1G MYO6 MYO9B MYOD1 NAA15 NAA50 NABP1 NADK NAIF1 NAMPT NANP NANS NAP1L1 NAPEPLD NAPG NAPRT NARF NARS1 NATD1 NCBP2 NCDN NCF1 NCF2 NCK2 NCMAP NCOA4 NCOR1 NCSTN NDE1 NDEL1 NDFIP2 NDOR1 NDRG1 NDUFA10 NDUFA5 NDUFA9 NDUFS3 NDUFV2 NEDD1 NEK1 NEK9 NELFA NET1 NF1 NF2 NFATC2 NFRKB NFYC NGLY1 NHERF1 NHSL3 NIFK NIPA2 NIPAL1 NIPSNAP3A NLK NMI NMT2 NOCT NOL4L NOL7 NONO NOS2 NOX1 NPEPPS NPHP1 NPRL2 NPTN NR0B2 NR1H3 NR3C2 NR5A2 NRAS NRDC NRIP1 NRXN1 NSA2 NSD1 NSD3 NSDHL NSF NSL1 NT5C1B NTS NUB1 NUBP2 NUCB2 NUCLEOLIN NUDC NUDT12 NUDT7 NUP214 NUP37 NUP50 NUTF2 NYX OASL OAT OCRL ODC1 OFD1 OGA OGFRL1 OIT3 OPTN ORAI1 ORAI2 ORC3 ORC4 OSBPL1A OSBPL2 OSBPL6 OSGIN1 OSTF1 OTUD1 OTUD3 OTUD4 OXNAD1 P2RX7 P4HB PAAF1 PABPC1 PAFAH1B1 PAFAH1B2 PAICS PAK1 PAN3 PANK1 PANK3 PAPOLA PAPSS1 PARN PARP1 PARP14 PARP4 PARP8 PARVG PBLD PCCA PCDH1 PCGF5 PCK1 PCMTD1 PCNA PCNP PCNT PCNX4 PCSK5 PCSK7 PDCD1 PDCD4 PDCD6IP PDE3B PDE6C PDE9A PDGFB PDIA3 PDIA5 PDIA6 PDK3 PDK4 PDLIM1 PDLIM5 PDPK1 PDRG1 PDZK1IP1 PEBP1 PEDS1-UBE2V1 PEF1 PELO PEPD PES1 PEX12 PEX5 PEX6 PFKFB2 PFKL PGAM1 PGD PGGHG PGK1 PGRMC1 PGS1 PHAX PHB1 PHC1 PHF11 PHF3 PHF6 PHKB PHKG1 PHLDA2 PHLPP2 PHYH PI4K2B PICALM PID1 PIGG PIGR PIGT PIK3AP1 PIK3C2B PIK3CD PIK3R1 PIK3R2 PINK1 PIP4K2A PIP5K1B PITPNM3 PITRM1 PJA2 PKM PKN2 PLA2G10 PLA2G12A PLA2G12B PLA2G2E PLAA PLAC8 PLAGL1 PLAU PLB1 PLBD1 PLD6 PLEKHA2 PLEKHB2 PLEKHF2 PLEKHG1 PLEKHJ1 PLEKHM1 PLIN2 PLK3 PLPP1 PLPP5 PLRG1 PLS3 PLSCR1 PM20D1 PML PMM2 PNLIP PNPLA2 PNPLA7 POC1B POLE POLR1B POLR1E POR POU2F1 PPA2 PPAT PPFIA1 PPFIBP1 PPHLN1 PPIP5K1 PPM1J PPP1R12A PPP1R7 PPP1R8 PPP2CA PPP2CB PPP2R5E PPP6R3 PRCC PRCP PRDM10 PRDX1 PRDX6 PRELID1 PRELID3B PRKAB1 PRKAB2 PRKACB PRKAR1A PRKCH PROSER1 PRPF3 PRPF4 PRPF40A PRPF6 PRRC1 PSAP PSEN1 PSMA1 PSMA2 PSMA3 PSMB1 PSMC1 PSMD1 PSMD14 PSMD3 PSMD7 PSME3 PSME3IP1 PTBP1 PTBP3 PTCD3 PTGER4 PTGR1 PTGR3 PTGS2 PTP4A2 PTP4A3 PTPA PTPN22 PTPN6 PTPN7 PTPRF PTPRG PTPRR PUF60 PUM1 PUS1 PUS7 PXYLP1 PYGB PYGL QNG1 QRICH1 QSER1 R3HDM1 R3HDM4 RAB10 RAB11A RAB11B RAB1A RAB22A RAB24 RAB30 RAB3IL1 RAB4A RAB5C RAB6A RAB9B RABGGTB RABL3 RAC2 RACK1 RALA RALB RALGAPA1 RALGAPB RALGDS RAN RANBP1 RAP1B RAPGEF1 RASA3 RASD1 RASGRP1 RASSF2 RB1 RBBP4 RBBP5 RBBP6 RBBP7 RBM25 RBM26 RBM39 RBMX RBP1 RBP2 RCAN3 RCC2 RCSD1 RECK REEP5 RELCH RER1 RERE RETREG2 RETSAT REV1 RFC2 RFNG RFX2 RFXANK RFXAP RGL1 RGP1 RGS14 RHOA RHOB RHOQ RHOT1 RHOT2 RHPN1 RIC8B RIF1 RIN2 RIN3 RIOK1 RIPK1 RIT1 RLIM RNASEH1 RNASEL RND3 RNF10 RNF139 RNF146 RNF166 RNF185 RNF19A RNF213 RNF34 RNH1 RNPEP RNPS1 ROCK1 RPA2 RPE RPIA RPL10A RPL13 RPL14 RPL18A RPL19 RPL22 RPL27 RPL29 RPL3 RPL35A RPL37 RPL39 RPL4 RPL5 RPL6 RPL7A RPL8 RPLP0 RPN1 RPN2 RPP40 RPRD1B RPS10 RPS11 RPS12 RPS14 RPS15 RPS15A RPS16 RPS17 RPS21 RPS23 RPS25 RPS29 RPS3 RPS3A RPS4X RPS6 RPS7 RRAGC RRBP1 RRM2 RSBN1 RSBN1L RSPRY1 RSRP1 RTF2 RTN4 RUBCNL S100A6 SACK1H SALL4 SAMD9L SAMM50 SAP130 SAP30BP SAP30L SAR1A SARAF SARNP SASH3 SASS6 SAT1 SATB1 SBNO2 SCARB1 SCFD1 SCLY SCYL3 SDAD1 SDC1 SDCBP SDE2 SDF2L1 SDF4 SDHA SDHD SDR16C5 SDSL SEC13 SEC14L1 SEC16A SEC16B SEC23B SEC24A SEC24C SEC61A1 SEC61A2 SECISBP2 SECISBP2L SEL1L SELENOI SEMA4G SEMA6D SENP6 SEPTIN11 SEPTIN5 SERBP1 SERINC1 SERINC2 SERPINB1 SERPINB6 SERPINI1 SET SETD1B SETD5 SF3A3 SF3B1 SF3B3 SF3B4 SFSWAP SFXN1 SGF29 SGMS1 SGPL1 SGSM3 SGTA SH2D2A SH3BGRL SH3BGRL3 SH3GL1 SH3GLB1 SH3KBP1 SHISA5 SHLD2 SHMT1 SI SIAH1 SIAH2 SIGIRR SIK1 SIL1 SIRT3 SKIC3 SKIC8 SLC15A1 SLC15A4 SLC16A1 SLC16A10 SLC18B1 SLC22A23 SLC22A5 SLC25A1 SLC25A12 SLC25A15 SLC25A24 SLC25A6 SLC27A4 SLC28A2 SLC29A3 SLC2A5 SLC30A9 SLC31A1 SLC31A2 SLC34A2 SLC35A1 SLC35A5 SLC35B3 SLC35E2B SLC36A1 SLC37A2 SLC38A12 SLC38A9 SLC39A11 SLC3A1 SLC40A1 SLC41A1 SLC41A2 SLC43A2 SLC4A7 SLC51A SLC5A1 SLC5A11 SLC5A9 SLC68A1 SLC6A4 SLC7A3 SLC7A6 SLC9A2 SLC9A9 SLCO2A1 SLCO4A1 SLK SLMAP SLTM SMAD9 SMARCA1 SMC3 SMDT1 SMG8 SMNDC1 SMPD4 SMU1 SMYD4 SNAP47 SNAPC5 SNRPB SNRPC SNX20 SNX25 SNX27 SNX4 SNX6 SOAT1 SORBS1 SORD SOS2 SP3 SPAG9 SPATS2L SPCS2 SPG7 SPINK5 SPPL2A SPR SPRED1 SPRING1 SPRTN SPRYD7 SPTAN1 SPTBN5 SQOR SQSTM1 SREBF2 SRI SRP54 SRP72 SRPK1 SRPRA SRRD SRRM1 SRSF3 SRSF7 SSBP2 SSH1 SSRP1 SSX2IP ST3GAL4 ST7 ST7L STAG1 STAM2 STARD3NL STARD5 STAT3 STAT4 STAT5B STIP1 STK10 STK16 STK17B STK4 STRADB STT3B STX12 STX2 STX7 SUB1 SUCLG1 SUCLG2 SUCO SUDS3 SUMO3 SUN1 SUPT20H SUPT3H SUPT5H SURF1 SURF4 SUSD6 SVIL SWAP70 SYAP1 SYNE1 SYNJ1 SYNRG SYT4 TADA2A TAF15 TAF2 TAF5L TALDO1 TAMM41 TANC1 TARP TASOR TASP1 TATDN1 TAX1BP1 TBC1D15 TBC1D16 TBC1D24 TBC1D9 TBC1D9B TBCA TBL3 TCEA1 TCEANC TCERG1 TCF25 TCIRG1 TCP1 TDP2 TENT4A TES TET1 TEX10 TFG TGFBR2 TGM4 TGOLN2 THNSL2 THOC2 THOC5 THOC7 TINAG TIPARP TLN1 TLR7 TM4SF4 TM7SF3 TM9SF3 TMBIM1 TMBIM4 TMEM106B TMEM131 TMEM135 TMEM165 TMEM171 TMEM184C TMEM216 TMEM229B TMEM231 TMEM243 TMEM258 TMEM263 TMEM268 TMEM45B TMEM50B TMEM53 TMPO TMTC1 TNFRSF1A TNFRSF1B TNFRSF21 TNFSF10 TNFSF8 TNNT3 TNPO3 TNRC6B TOB2 TOM1 TOMM22 TOMM34 TOP2A TOP3A TP53INP1 TPD52 TPI1 TPM1 TPP1 TPRG1L TRA2A TRA2B TRAF5 TRAK1 TRAM1 TRERF1 TRIB2 TRIM2 TRIM37 TRIM41 TRIM8 TRIO TRIOBP TRIP12 TRMT2A TRPC1 TSC1 TSHZ3 TSLIG3A TSLIG3B TSNAX TSPAN1 TSPAN13 TSPAN15 TSPAN5 TSPAN6 TSPAN8 TSTD2 TTC17 TTC27 TTC3 TTC38 TTC7A TTF2 TTL TTLL1 TTLL12 TTLL5 TUBB6 TUBD1 TUT4 TUT7 TWF2 TXN2 TXNDC11 TXNDC12 TXNDC16 TXNDC17 TXNDC5 TXNDC9 TXNRD3 TYMS TYRO3 UBA2 UBAC2 UBASH3A UBB UBC UBE2D2 UBE2E3 UBE2H UBE2J2 UBE2R2 UBE4B UBR2 UBXN7 UCK1 UEVLD UFD1 UFM1 UGGT1 UGP2 UGT1A1 ULK1 UNC13D UNC93B1 UPF2 UQCC1 UQCRFS1 UQCRQ URI1 USP1 USP18 USP22 USP24 USP32 USP34 USP37 USP38 USP42 USP46 USP5 USP54 USP8 USP9X UTP20 UVRAG UVSSA VAMP4 VANGL1 VAPB VAT1 VAV3 VCF1 VCP VCPIP1 VCPKMT VDAC2 VIL1 VIPAS39 VPS13D VPS16 VPS18 VPS35L VPS45 VPS4B VPS54 VTN WAPL WARS1 WASHC3 WASL WBP11 WBP1L WBP2 WDFY1 WDFY3 WDR3 WDR31 WDR36 WDR37 WDR43 WDR45B WDR48 WDR77 WDR82 WIPF1 WIPI1 WRN WSCD2 WWOX XPA XPO1 XPO5 XPO7 XPR1 XRN2 XXYLT1 XYLB YAF2 YARS1 YARS2 YES1 YIPF1 YIPF4 YIPF5 YLPM1 YME1L1 YWHAE YWHAG YWHAH YWHAZ ZAP70 ZBTB1 ZBTB7A ZC3H15 ZC3H18 ZCCHC14 ZDHHC16 ZDHHC21 ZDHHC23 ZDHHC3 ZDHHC5 ZEB1 ZFHX3 ZFP64 ZMYM3 ZMYND8 ZNF142 ZNF143 ZNF207 ZNF217 ZNF232 ZNF318 ZNF319 ZNF384 ZNF493 ZNF512B ZNF652 ZNF706 ZNFX1 ZNG1B ZP1 ZRANB1 ZRANB2 ZWILCH ZZEF1
Column: pone.0027712.s001.xls-Sheet1-Unnamed_1
Caption: primary or secondary infections and between early and late primary infections are shown in **Table S1**  The annotated transcripts (P<0.0005) that were differentially expressed over the entire 6 day infection periods when comparing each infection group with uninfected controls.(XLS)  Click here for additional data file

Genes (327): AADAC ABCA1 ABCC2 ABHD12 ABI3 ACAA2 ACAD11 ACSL1 ACTB ACTR2 ADAM28 ADAT1 ADRB2 AIFM1 AKR7A2 AP1G1 APOA4 AQR ARCN1 ARHGAP17 ARHGEF12 ARPC1B ARPC5 ASNS ATG12 ATG2B ATG4B ATP23 B3GNT5 BAG4 BKGD BTG1 BTG2 BTK C1QC CA7 CALB1 CAMSAP1 CANT1 CAPZA1 CBR1 CBX3 CCDC88C CCNI CCT8 CD247 CD36 CD38 CD44 CDC42 CDO1 CDR2 CEP112 CEP85 CERS5 CHD2 CHEK2 CIAO2A CLDN1 CNOT8 COG4 COPS9 CROT CST7 CTSA CTSH DCAF4 DDX47 DDX6 DEF6 DHCR24 DHDDS DMTF1 DNAH17 DNAJC16 DNMT3A DPP4 DPP8 DSP DSTN DTNBP1 DYNC1H1 E4F1 ECD EEA1 EEF2 EIF2S1 EIF3E EIF3L ELOVL1 ENO1 ENPP7 EPB41L2 EPRS1 EPS8L2 ERAP1 ERGIC2 ESRP2 ESS2 EWSR1 FABP2 FAM114A2 FAM162B FBP1 FCGBP FDFT1 FES FKBP4 FLRT3 FNBP1 FUNDC2 FZD4 GATAD2A GATB GBF1 GDPD2 GDPD4 GGA3 GGCT GGPS1 GIMAP5 GLUD1 GMCL1 GMPS GPAM GRAMD2B GRK4 GRPEL1 GSN GTF2B GUCY2C H3-5 HBE1 HDAC1 HEXA HINT1 HIRA HK2 HPGDS HSD11B1 HSD17B4 IBTK IDI1 IGF2R IL12RB2 IL1B IL1R1 IL22RA1 IL2RG IPO5 IRAK2 IRF1 IRF2 ITGA1 ITGB5 ITPK1 KCTD5 KDELR2 KLHL25 KYAT1 LCP1 LDHA LDHB LRRC47 LRRFIP2 LSP1 LYSMD2 MAP3K7 MAPKAPK2 MAPKAPK3 MBNL2 ME1 MED6 MGAT3 MIA3 MIB2 MISP MMP1 MPST MRPS5 MVD MYL12A NAA15 NABP1 NADK NCBP2 NCK2 NDUFV3 NEB NECAP2 NET1 NIT2 NMT2 NOS2 NRAS NT5C1B NUP85 NUTF2 OAT OPTN OSBPL6 PAQR7 PDCD10 PDIA3 PDK3 PDK4 PGK1 PGS1 PHF6 PHLPP2 PITRM1 PLEKHB2 PLEKHM2 PLIN2 POLL POLR1B PPA2 PPAT PPIP5K1 PPM1J PPP2R5E PPP6R3 PRAG1 PRKACB PRKCH PRMT9 PRPF6 PRRC1 PSEN1 PSMA5 PSMD7 PTGER4 PTGR1 PTPRF QRICH1 RAB10 RAB24 RAB5C RAC2 RASD1 RB1 RETSAT REXO1 RFNG RFX2 RGL1 RGS2 RHPN1 RIN2 RIOK1 RLIM RNASEH1 RNF185 RP2 RPIA RPL39 RPLP0 RPS4X RUNDC1 SALL4 SAT1 SCARB1 SDK1 SDR16C5 SEC24C SETD1B SH3KBP1 SHB SLC15A1 SLC16A1 SLC25A15 SLC35A5 SLC40A1 SLC41A2 SLC7A9 SLC8B1 SLC9A8 SLCO2A1 SORBS1 SOWAHC SP3 SPAG9 SPR STAT4 STRADB STX16 SURF4 TAF2 TBC1D16 TBC1D9 TBPL1 TCF25 TCP1 TDP2 TES TGM4 THNSL2 TIPARP TK1 TMBIM1 TMBIM4 TMEM171 TMPO TNRC18 TPI1 TRIB2 TRPC1 TSHZ3 TSTD2 TUT7 U2SURP UCK1 ULK1 UPF2 USP22 USP34 USP9X VCL VPS26C WDFY3 WSCD2 XPA XPO7 YARS2 YIPF1 ZCRB1 ZNF319
Column: pone.0027712.s002.xls-1st_Early_vs_Late-Unnamed_1
Caption: infections and between early and late primary infections are shown in Table S1 and **Table S2**  The annotated transcripts that were differentially expressed (P<0.01) between early (1–3 DPI) and late (4–6 DPI) primary infections with E. acervulina, E. maxima, or E. tenella.(XLS)  Click here for additional data file

Paper: PMC3225369
